Paper: PMC11835751 (part 1 of 3)
Gene lists read by software from the paper's tables and supplementary files (Rummagene). Names were converted to human gene symbols, whatever the organism studied; row order is not kept.

Column: 41591_2024_3407_MOESM2_ESM.xlsx-Supplementary_Table_5-Unnamed_7
Genes (2208): A2M AASS ABCA1 ABCA5 ABCA8 ABCC5 ABCC9 ABCG2 ABHD2 ABI2 ABI3BP ABLIM1 ACACA ACAN ACIN1 ACKR3 ACP5 ACSL5 ACTA2 ACTB ACTG2 ACTN1 ACTN4 ACVR2B ACVRL1 ADAM12 ADAM33 ADAMTS1 ADAMTS15 ADAMTS19 ADAMTS2 ADAMTS4 ADAMTS5 ADAMTS6 ADAMTS8 ADAMTS9 ADAP2 ADCY1 ADCY5 ADD3 ADGRA2 ADGRB3 ADGRD1 ADGRF5 ADGRG1 ADGRL1 ADGRL3 ADIRF ADM ADPRHL1 ADRA2A ADRA2C AEBP1 AFAP1L2 AFDN AFF3 AFF4 AGAP1 AGAP2 AGO1 AGO2 AGO3 AGR2 AGRN AGT AHCY AHI1 AHNAK2 AKAP11 AKAP12 AKAP13 AKAP19 AKAP9 AKNA ALCAM ALDH1A1 ALDH1A2 ALDH1A3 ALDH1L1 ALMS1 AMD1 AMIGO2 AMOTL1 ANGPT1 ANGPT2 ANGPTL1 ANK2 ANK3 ANKAR ANKRA2 ANKRD12 ANKRD26 ANKRD29 ANKRD33B ANKRD36 ANKRD36C ANKRD50 ANLN ANO1 ANO4 ANOS1 ANTXR1 ANTXR2 ANXA1 ANXA2 AOC3 AP5M1 APBB1IP APCDD1 APOA1 APOC1 APOD APOE APOLD1 AQP3 AR ARC ARFGEF1 ARGLU1 ARHGAP10 ARHGAP11A ARHGAP12 ARHGAP18 ARHGAP20 ARHGAP21 ARHGAP26 ARHGAP28 ARHGAP29 ARHGAP32 ARHGAP42 ARHGAP6 ARHGDIB ARHGEF39 ARID3A ARID4A ARID4B ARID5B ARL4A ARL4C ARL4D ARL5B ARRDC3 ARRDC4 ARSG ASCC3 ASF1B ASH1L ASPA ASPM ASPN ASRGL1 ASS1 ATAD2 ATAD2B ATAD5 ATF3 ATG2B ATM ATOSA ATP1A2 ATP1B1 ATP1B2 ATP2B1 ATP2B4 ATP5MC2 ATP8A2 ATP8B1 ATP9A ATR ATRX ATXN1 ATXN7L1 AURKA AURKB AUTS2 AVPR1A B3GALT5 B3GNT2 B4GALNT4 B4GALT6 BAG3 BAHCC1 BAMBI BATF3 BAZ1B BAZ2B BBC3 BBX BCAM BCAT1 BCHE BCL2 BCL6 BDP1 BGN BHLHE40 BHLHE41 BICD1 BIRC5 BIRC6 BLM BLTP1 BMP2 BMP4 BMP7 BMP8B BMPR2 BNC2 BOC BOD1L1 BPTF BRAF BRCA1 BRCA2 BRD10 BRIP1 BRWD1 BRWD3 BST2 BTAF1 BTBD3 BTC BTG1 BTG2 BUB1 BUB1B C11orf96 C1QTNF1 C1QTNF6 C1QTNF7 C1orf198 C1orf21 C21orf58 C2CD4A C2CD4B C2CD5 C3 C3orf70 C4BPA CA12 CA4 CAB39L CACHD1 CACNA1C CACNA1D CACNA2D1 CACNB2 CALCRL CALD1 CAMK1D CAMK2A CAMK2N1 CAPS CAV1 CAV2 CAVIN1 CAVIN2 CAVIN3 CBFA2T3 CBLB CBLN4 CBX5 CCBE1 CCDC102B CCDC112 CCDC152 CCDC170 CCDC171 CCDC18 CCDC186 CCDC191 CCDC3 CCDC34 CCDC68 CCDC71L CCDC80 CCDC85C CCDC88A CCDC88C CCL2 CCL4 CCN1 CCN2 CCN5 CCNA2 CCNB1 CCNB2 CCND1 CCND2 CCNE2 CCNF CCNL1 CCNL2 CCNT2 CD24 CD34 CD4 CD44 CD68 CD74 CD82 CD83 CD9 CD93 CDC20 CDC25C CDC42BPA CDC42EP3 CDC45 CDC6 CDCA2 CDCA3 CDCA7 CDCA8 CDCP1 CDH1 CDH11 CDH13 CDH2 CDH6 CDK1 CDK13 CDK2AP2 CDK6 CDKN1A CDKN1C CDKN2B CDKN2D CDKN3 CDT1 CDYL2 CEBPB CEBPD CELF2 CEMIP CEMIP2 CENPC CENPE CENPF CENPH CENPK CENPM CENPU CENPW CEP112 CEP126 CEP128 CEP135 CEP152 CEP162 CEP192 CEP250 CEP290 CEP295 CEP350 CEP55 CEP78 CEP97 CERS6 CFAP44 CFAP58 CFD CFH CFLAR CGNL1 CHD2 CHD6 CHD9 CHDH CHI3L2 CHN1 CHODL CHST2 CHSY1 CHSY3 CHTF18 CILP CIP2A CIT CITED2 CITED4 CKAP2 CKAP2L CKAP5 CKB CKS2 CLCN5 CLDN10 CLDN3 CLDN4 CLEC2B CLEC2D CLMN CLMP CLSPN CLSTN2 CLSTN3 CLU CMYA5 CNGA1 CNKSR2 CNN1 CNNM2 CNTLN CNTN1 CNTN4 CNTRL COBLL1 COL12A1 COL14A1 COL15A1 COL16A1 COL18A1 COL1A1 COL1A2 COL21A1 COL23A1 COL27A1 COL3A1 COL4A1 COL4A2 COL4A5 COL4A6 COL5A1 COL5A2 COL5A3 COL6A1 COL6A3 COL7A1 COL9A1 COLEC11 COLEC12 COMP CORO2A COX4I2 COX6A1 COX6C COXFA4L2 CP CPAP CPE CPEB4 CPED1 CPLANE1 CRABP2 CREBBP CREBRF CRIM1 CRIP1 CRIP2 CRISP3 CRISPLD1 CRYAB CRYBG3 CSAD CSF1 CSGALNACT1 CSPG4 CSRNP1 CSRNP3 CSRP1 CSRP2 CTHRC1 CTNNA2 CTNNA3 CTSH CTSK CTSL CTTNBP2 CWF19L2 CXCL1 CXCL12 CXCL13 CXCL14 CXCL2 CXCL3 CXCL8 CYB561 CYB5A CYGB CYP26A1 CYTH3 DAAM1 DAAM2 DACH1 DACT1 DAXX DBF4 DBP DCLK1 DCLK2 DCN DCTN5 DDHD1 DDIT3 DDIT4 DDR2 DDX17 DDX21 DDX5 DDX52 DDX60 DDX60L DEFB1 DEGS2 DENND11 DEPDC1 DES DGKD DGKE DHRS3 DIAPH2 DIAPH3 DICER1 DIDO1 DIO2 DIO3 DIP2A DIP2C DKK1 DKK3 DLC1 DLG5 DLGAP5 DLL1 DLX5 DMTF1 DMXL2 DNAH14 DNAJA1 DNAJA4 DNAJB1 DNAJC15 DNAJC27 DNMT3A DOCK10 DOCK4 DOK6 DOP1A DPEP1 DPP4 DPP6 DPT DPY19L2 DPYSL3 DRC11 DSEL DSG2 DSP DST DTL DTWD1 DUSP1 DUSP2 DUSP5 DUSP6 DUSP8 DYNC2I1 DYRK2 DZIP1 E2F1 E2F2 E2F7 E2F8 EBF1 ECE1 ECM1 ECPAS ECRG4 ECT2 EDIL3 EDN3 EDNRA EDNRB EEF1A1 EFEMP1 EFHD1 EFNA5 EFNB1 EFNB2 EGFL6 EGFLAM EGFR EGR1 EGR3 EGR4 EIF2AK2 EIF4A3 EIF4E ELK3 ELL2 ELN ELOVL2 EMILIN1 EMILIN2 EMILIN3 EMP1 EMP3 EMX2 ENAH ENC1 ENG ENHO ENPP1 ENPP3 EOGT EPAS1 EPB41L1 EPCAM EPG5 EPS8 EPSTI1 ERAP2 ERCC6 ERCC6L ERCC6L2 ESAM ESCO1 ESCO2 ESF1 ETS1 ETS2 ETV1 EXO1 EZH1 EZH2 EZR F2R F3 FABP5 FADS1 FADS2 FAM107B FAM111A FAM111B FAM124A FAM13A FAM13B FAM13C FAM161A FAM162B FAM199X FAM20A FAM217B FAM241A FAM43A FAM89A FANCD2 FANCI FANCM FAT1 FAT3 FAT4 FAXDC2 FBLN2 FBLN5 FBN1 FBN2 FBXL4 FBXO22 FBXO32 FBXO43 FBXO5 FEM1C FER FERMT1 FERMT2 FGD6 FGF10 FGF13 FGF7 FHL1 FHL5 FHOD3 FILIP1 FJX1 FKBP5 FLNA FLNB FLRT2 FLT1 FMNL3 FMOD FN1 FNBP4 FNDC1 FNDC3B FOS FOSB FOSL1 FOSL2 FOXC1 FOXM1 FOXO1 FOXO3 FOXP1 FOXS1 FRAS1 FREM1 FRK FRMD3 FRMD4A FRMD4B FRMD6 FRY FRYL FRZB FTH1 FTL FXYD5 FZD10 FZD3 FZD7 FZD8 G0S2 GABRA2 GABRD GABRP GADD45A GADD45B GADD45G GAL GALNT13 GAN GAPDH GARNL3 GAS1 GAS2L3 GASK1B GAST GATA2 GATM GBP1 GBP2 GBP3 GCC2 GCLM GCNT1 GDF15 GDF7 GEM GFPT2 GGT5 GHR GIGYF1 GINS2 GJA1 GJA4 GJA5 GJC1 GK5 GLDN GLI3 GLIPR1 GLIS3 GLUL GMFG GNG12 GNG4 GNLY GOLGA8A GOLGA8B GOLGB1 GPATCH8 GPBAR1 GPC6 GPNMB GPR155 GPR173 GPR20 GPRASP1 GPRC5A GPX3 GREB1 GREB1L GRIA2 GRIA3 GRID1 GRK3 GSE1 GSG1L GSN GTSE1 GUCY1A1 GUCY1A2 GUCY1B1 GXYLT1 H1-0 H1-1 H1-10 H1-2 H1-3 H1-4 H1-5 H2AC11 H2AC12 H2AC13 H2AC14 H2AC15 H2AC17 H2AC20 H2AC21 H2AC4 H2AC6 H2AC8 H2AX H2AZ1 H2BC13 H2BC14 H2BC17 H2BC3 H2BC9 H3-3A H3-3B H3C10 H3C2 H3C3 H3C7 H3C8 H4C1 H4C3 H4C4 H4C5 H4C8 H4C9 HAND2 HBEGF HDAC4 HEATR1 HEATR5B HECTD1 HECTD4 HEG1 HELLS HELZ HERC1 HERC2 HERC5 HERPUD1 HES1 HES4 HES6 HEY2 HEYL HGD HGF HIC1 HIGD1B HIP1 HIPK2 HIPK3 HIVEP2 HJURP HLA-A HLA-B HLA-C HLA-DMB HLA-DRA HLF HMCN1 HMGB2 HMGB3 HMGN5 HMMR HNRNPA2B1 HNRNPH1 HNRNPU HOPX HOXA11 HOXA13 HOXA3 HOXA9 HPSE2 HRC HRH2 HS3ST1 HS3ST6 HS6ST3 HSD11B2 HSP90AA1 HSPA1A HSPA1B HSPA2 HSPA5 HSPA6 HSPA8 HSPB1 HSPB6 HSPE1 HSPH1 HTR1F HTR2A HTR2B HTRA1 HTRA3 HYCC1 HYCC2 ICA1L ICAM1 ID1 ID2 ID3 ID4 IDO1 IER2 IER3 IER5 IER5L IFI27 IFI6 IFIH1 IFIT1 IFIT2 IFIT3 IFITM1 IFITM2 IFITM3 IGF1 IGF1R IGFBP1 IGFBP2 IGFBP3 IGFBP4 IGFBP5 IGFBP6 IGFBP7 IGIP IL15 IL17B IL1B IL1R1 IL32 IL33 IL6 IL6ST IMPA2 INAFM1 ING1 INHBB INO80D INPP4B INSR INTU IQGAP3 IRF1 IRF2BPL IRS1 IRS2 IRX3 ISG15 ISYNA1 ITGA1 ITGA11 ITGA4 ITGA6 ITGA7 ITGA8 ITGA9 ITGAV ITGB8 ITGBL1 ITM2A ITPR2 ITPR3 ITPRIP ITSN2 IVNS1ABP JADE1 JAG1 JARID2 JAZF1 JCAD JMJD1C JPH1 JPH4 JUN JUNB JUND JUP KALRN KANSL1L KANTR KAT2A KAT6B KCNA5 KCNAB3 KCND2 KCND3 KCNJ8 KCNK1 KCNK17 KCNK3 KCNK6 KCNMA1 KCNMB1 KCTD12 KDM5A KDM6B KDM7A KDR KHDRBS3 KIAA0040 KIAA0825 KIAA1210 KIAA1217 KIAA1549 KIAA1958 KIF11 KIF13B KIF14 KIF15 KIF16B KIF18A KIF18B KIF20A KIF20B KIF21A KIF23 KIF26B KIF2C KIF4A KIF5A KIFC1 KIRREL1 KITLG KLF10 KLF12 KLF2 KLF4 KLF5 KLF6 KLF7 KLF9 KLHL21 KLHL24 KMT2A KMT2C KMT2D KMT5B KNL1 KNOP1 KPNA2 KRT17 KRT18 KRT19 KRT8 LAMA2 LAMA3 LAMA4 LAMA5 LAMB1 LAMB3 LAMC1 LAMC3 LASP1NB LATS1 LBH LBR LCOR LCP1 LDB3 LDHA LDLR LDLRAD4 LEF1 LEFTY2 LENG8 LENG9 LGALS1 LGALS9 LGALSL LGI4 LHFPL6 LIF LIFR LIG1 LIMA1 LIMCH1 LIMD1 LINGO1 LITAF LMCD1 LMLN LMNA LMNB1 LMO2 LMO4 LMO7 LMOD1 LNPEP LONP2 LONRF2 LOX LOXL1 LOXL2 LPIN1 LPIN3 LPL LPP LRATD2 LRBA LRIG1 LRIG2 LRIG3 LRP1 LRP6 LRPAP1 LRRC10B LRRC17 LRRC32 LRRC75A LRRC8A LRRK1 LRRTM1 LSAMP LSMEM1 LSP1 LTBP1 LTBP2 LTBP4 LUC7L3 LUM LURAP1L LY6K LYN LYPD3 LYST LZTS1 MACC1 MACF1 MAD2L1 MAF MAFB MAFF MAGI1 MAGI3 MAMDC2 MAML2 MAML3 MAN1A1 MANF MAOA MAOB MAP1A MAP1B MAP1LC3B MAP2 MAP3K1 MAP3K5 MAP3K7CL MAPK8IP3 MAPKAPK5 MAPT MARF1 MATN2 MAVS MBNL1 MBNL2 MCAM MCC MCL1 MCM10 MCM3 MCM3AP MCM4 MCM5 MCM6 MCM7 MCM8 MDK MDM2 MDM4 MDN1 MED13 MED13L MED28 MEDAG MEF2C MEIS1 MELK MEST MET MEX3A MFAP4 MGA MGAT5 MGP MIB1 MICAL3 MIDEAS MIDN MIF MIS18BP1 MITF MKI67 MKLN1 MLH3 MLLT3 MLLT6 MLXIP MME MMP10 MMP11 MMP16 MMP2 MMP26 MMP7 MND1 MNS1 MOB3B MON2 MOXD1 MPDZ MRC2 MRE11 MRGPRF MRPS6 MRTFB MSC MSI2 MSL1 MSX1 MT-ATP6 MT-ATP8 MT-CO1 MT-CO2 MT-CO3 MT-ND1 MT-ND2 MT-ND3 MT-ND4 MT-ND4L MT-ND5 MT1E MT1F MT1G MT1H MT1M MT1X MT2A MTHFD2 MTR MTUS1 MUC16 MX1 MX2 MXRA5 MYADM MYBL1 MYBL2 MYC MYCBP2 MYH10 MYH11 MYH9 MYL6 MYL9 MYLK MYLK3 MYO10 MYO18A MYO1B MYO1E MYO5A MYO5B MYO9A MYOCD MYOF MYOM1 MYOM2 MYSM1 N4BP2 NAALAD2 NABP1 NAMPT NAP1L1 NAV1 NAV2 NAV3 NBEA NBL1 NCAPD2 NCAPG NCAPG2 NCAPH NCKAP5 NCOA2 NCOA7 NDC80 NDNF NDP NDRG1 NEDD9 NEFM NEGR1 NEIL3 NEK2 NES NET1 NEU1 NEURL1B NEXN NFASC NFAT5 NFATC2 NFATC2IP NFIA NFIB NFIL3 NFKBIA NFKBID NFKBIZ NGF NGFR NHLRC2 NHS NID1 NID2 NIN NINJ1 NINL NIPBL NISCH NKD1 NKTR NLGN1 NNMT NOM1 NOTCH1 NOTCH3 NOVA1 NPR1 NPTX2 NPW NPY1R NR1D1 NR1D2 NR2F1 NR3C2 NR4A1 NR4A2 NR4A3 NRARP NRBP2 NRG1 NRG2 NRGN NRIP2 NRP1 NSD1 NSD2 NSD3 NT5DC2 NT5E NTN4 NTRK2 NTRK3 NUAK1 NUDT4 NUF2 NUFIP2 NUSAP1 OAS3 OFD1 OGA OGN OGT OLFM1 OLFM2 OLFM4 OLFML2A OLFML2B OMD OR51E1 OR51E2 ORC1 OSBPL3 OSR1 OSR2 OTUD1 OTUD6B P2RX1 P2RY1 P2RY14 P4HA2 PABPC4 PAEP PAG1 PAGE4 PALD1 PALLD PALMD PAM PAMR1 PAN3 PANK3 PAPLN PAPPA PAPPA2 PAPSS2 PARD3B PARM1 PARP14 PARPBP PAWR PAX8 PAXBP1 PBK PCDH18 PCDH7 PCDH9 PCF11 PCGF3 PCM1 PCNA PCNT PCNX1 PCNX2 PCSK1N PCYOX1 PDE1A PDE3A PDE4D PDE5A PDE8B PDGFA PDGFB PDGFC PDGFD PDGFRA PDGFRB PDK4 PDLIM1 PDLIM3 PDLIM5 PDPN PDPR PDS5B PDZD2 PDZRN3 PDZRN4 PEAK1 PEG10 PELI1 PELI2 PEMT PER2 PER3 PERP PGAP1 PGF PGGHG PGM2L1 PGR PGRMC1 PHGDH PHIP PHKA2 PHKG1 PHLDA1 PHLDA2 PHLDB2 PHYHIPL PI15 PIAS2 PIGR PIK3CA PIK3R1 PIM1 PIM3 PIMREG PKDCC PKP4 PLA2G12A PLA2G2A PLA2G7 PLA2R1 PLAAT4 PLAC9 PLAG1 PLAGL1 PLAT PLCE1 PLCL1 PLCXD3 PLEKHA4 PLEKHA5 PLEKHG3 PLEKHH2 PLIN2 PLK1 PLK2 PLK3 PLK4 PLK5 PLN PLOD2 PLPP1 PLPPR4 PLXDC1 PLXDC2 PLXNA2 PLXNA3 PLXNC1 PLXND1 PMAIP1 PMEPA1 PNISR PODN PODXL POGZ POLQ POLR1F POLR1G POLR2L POSTN POU2F1 PPARGC1B PPFIA2 PPIA PPM1H PPM1K PPM1L PPP1R12A PPP1R12B PPP1R14A PPP1R15A PPP1R15B PPP1R3B PPP2R2C PPP6R2 PRC1 PRDM1 PRDM6 PRELP PREX2 PRICKLE1 PRICKLE2 PRKAA2 PRKAG2 PRKAR2B PRKCA PRKG1 PRKX PROK1 PRP4K PRPF39 PRPS2 PRR14L PRR16 PRRC2B PRSS12 PRTG PRUNE2 PRXL2A PSD3 PSIP1 PSME1 PSME2 PTAR1 PTBP2 PTCD2 PTCD3 PTCH1 PTEN PTGDS PTGFR PTGR3 PTHLH PTN PTP4A3 PTPN13 PTPN14 PTPRD PTPRE PTPRF PTPRG PTPRK PTPRS PTTG1 PUM2 PUM3 PUS7L PWWP3B PXDN PYGO1 QTMAN RAB11FIP1 RAB30 RAD51AP1 RAI14 RALGAPA2 RALGPS2 RAMP2 RANBP2 RARRES1 RARRES2 RASAL2 RASD1 RASD2 RASGRP2 RASL11A RASSF2 RBBP6 RBL1 RBM15 RBM24 RBM26 RBM33 RBM41 RBM43 RBM6 RBMS3 RBMX RBP1 RBP7 RCAN2 RCSD1 RDH10 REL RELT REN RERE RERG REV3L RFX3 RGCC RGS10 RGS16 RGS2 RGS4 RGS5 RGS7BP RHOB RHOT2 RHOU RICTOR RIF1 RIGI RIMKLB RIN2 RIPOR3 RNASET2 RND3 RNF150 RNF152 RNF180 RNF213 RNF217 RNF24 RNPC3 ROCK1 ROCK2 ROR1 RORA RORB RPGRIP1L RPL10 RPL10A RPL11 RPL12 RPL13A RPL14 RPL17 RPL18A RPL19 RPL21 RPL22L1 RPL23A RPL26 RPL29 RPL32 RPL34 RPL35A RPL36A RPL37 RPL37A RPL39 RPL41 RPL6 RPL7A RPL8 RPLP1 RPRM RPS10 RPS12 RPS13 RPS15A RPS17 RPS18 RPS19 RPS2 RPS23 RPS24 RPS25 RPS26 RPS27 RPS28 RPS29 RPS3A RPS4X RPS5 RPS6KA2 RPS6KA5 RPS7 RPS8 RPS9 RRAD RRM1 RSPO3 RSRP1 RTKN2 RUNX1 RUNX1T1 RXFP1 RYBP RYR2 S100A1 S100A10 S100A11 S100A16 S100A4 S100A6 S1PR3 SACK1D SAFB2 SAMD11 SAMD4A SAMD8 SAMD9 SAPCD2 SASH1 SAT1 SATB1 SCAF11 SCAPER SCARA5 SCD SCGB1D2 SCGB1D4 SCGB2A1 SDC2 SDC3 SDC4 SDF2L1 SDK1 SDK2 SELENOP SEMA3C SEMA5A SEMA5B SEMA6A SEMA6D SENP7 SERPINE1 SERPINF1 SERPING1 SERPINH1 SERPINI1 SERTAD1 SESN3 SETBP1 SETD2 SETDB2 SETX SFMBT2 SFRP1 SFRP4 SGCA SGK1 SGO1 SGO2 SH2D3C SH3BGRL3 SH3PXD2A SHCBP1 SHISA6 SHOX2 SHPRH SHROOM3 SHTN1 SIPA1L1 SIPA1L2 SKA1 SKA3 SKIL SLC12A2 SLC16A1 SLC16A12 SLC16A7 SLC16A9 SLC17A9 SLC1A1 SLC22A3 SLC25A37 SLC2A1 SLC2A3 SLC2A4 SLC34A2 SLC35F1 SLC38A1 SLC38A11 SLC38A2 SLC39A6 SLC3A1 SLC40A1 SLC4A7 SLC4A8 SLC60A2 SLC6A6 SLC6A8 SLC7A2 SLC7A8 SLC8A1 SLCO3A1 SLF2 SLFN11 SLFN5 SLIT2 SLIT3 SLPI SLX9 SMAD2 SMAD9 SMARCA2 SMC2 SMC4 SMC5 SMG1 SMOC2 SMURF2 SNAI1 SNAI2 SNED1 SNRNP70 SNX10 SOCS1 SOCS3 SOD2 SOD3 SORBS1 SORBS2 SORCS1 SORT1 SOS1 SOS2 SOX15 SOX18 SOX4 SOX5 SPARC SPARCL1 SPATA6 SPATC1L SPC25 SPDL1 SPEF2 SPEN SPHK1 SPIN1 SPOCK1 SPON1 SPON2 SPP1 SPRED1 SPRY1 SPRY2 SPRY4 SPSB1 SPTBN1 SQSTM1 SRGAP1 SRGAP2 SRGN SRP19 SRPX SRPX2 SRSF6 SSTR2 ST3GAL1 ST3GAL5 STARD4 STARD9 STAT1 STC1 STC2 STEAP4 STIL STK17B STMN1 STRBP STXBP4 STXBP5 SULF1 SULF2 SUSD2 SVEP1 SYNC SYNE1 SYNE2 SYNPO SYNPO2 SYT1 SYTL2 SYTL4 SYTL5 TAB3 TACC1 TACC3 TAF1 TAF3 TAGLN TAMALIN TANC1 TANC2 TAOK1 TARBP1 TASOR2 TBC1D32 TBC1D4 TBX3 TCEA3 TCEAL4 TCEAL5 TCEAL7 TCF4 TCF7L2 TCIM TDO2 TEAD1 TENM3 TES TESC TET1 TET2 TET3 TFAP2C TFPI2 TGFB2 TGFB3 TGFBI TGFBR2 TGFBR3 TGM2 THBD THBS1 THBS2 THBS4 THOC2 THSD7A THY1 TICRR TIFA TIMP1 TIMP3 TINAGL1 TIPARP TJP1 TK1 TLCD2 TLE1 TLE3 TLE4 TM4SF1 TMEM100 TMEM119 TMEM132A TMEM132B TMEM132C TMEM158 TMEM176A TMEM176B TMEM196 TMEM200A TMEM259 TMEM37 TMEM45A TMEM47 TMEM74B TMOD1 TMPO TMSB10 TMSB15A TMSB4X TMT1A TMTC1 TNC TNF TNFAIP2 TNFAIP3 TNFRSF12A TNFRSF19 TNFRSF21 TNFRSF25 TNFSF15 TNFSF9 TNRC6A TNRC6B TNRC6C TNS1 TNS3 TNXB TOP2A TOP2B TP53INP1 TPBG TPCN1 TPM1 TPM2 TPPP3 TPST1 TPT1 TPX2 TRANK1 TRERF1 TRIB1 TRIB2 TRIL TRIM2 TRIM38 TRIM56 TRIO TRIP11 TRMT13 TROAP TRPC6 TRPM7 TRPS1 TRRAP TSC1 TSC22D1 TSC22D2 TSC22D3 TSHZ1 TSHZ2 TSHZ3 TSKU TSPAN1 TSPAN12 TSPO TSPYL2 TTBK2 TTC14 TTC21B TTK TTL TTN TTYH1 TUBA1A TUBA1B TUBA1C TUBB2A TUBB2B TUBB4B TULP4 TUT4 TUT7 TWIST1 TXN TXNIP TYMP TYMS UACA UBA52 UBC UBE2C UBE2S UBE2T UBN2 UBR5 UBXN7 UGCG UGDH UGGT2 UHRF1 ULK1 ULK4 UNC5B UNC5C UNC5D UPK1B URB1 USP24 USP31 USP37 USP40 USP49 USP53 USP8 UTRN UVSSA VAMP8 VCAM1 VCAN VCL VEGFA VIM VMP1 VPS13A VPS13B VPS13C VPS13D VSTM4 VWA1 VWC2 WDFY2 WDFY3 WDR35 WDR76 WFDC1 WFDC2 WNT16 WNT2B WNT4 WNT5A WNT6 WRN WSB1 WT1 WTAP XAF1 XBP1 XRCC2 XRRA1 XYLT1 YIPF4 ZBTB1 ZBTB11 ZBTB16 ZBTB20 ZBTB37 ZBTB38 ZBTB46 ZBTB8A ZC3H13 ZC3H6 ZC3HAV1 ZCCHC12 ZCCHC24 ZDBF2 ZDHHC14 ZDHHC17 ZDHHC21 ZEB1 ZEB2 ZFAND2A ZFAND5 ZFC3H1 ZFHX3 ZFHX4 ZFP14 ZFP36 ZFP36L1 ZFP36L2 ZFYVE16 ZGRF1 ZHX3 ZKSCAN1 ZMAT3 ZMIZ1 ZMYM2 ZMYM5 ZMYND8 ZNF107 ZNF117 ZNF121 ZNF160 ZNF185 ZNF207 ZNF217 ZNF254 ZNF26 ZNF266 ZNF276 ZNF280D ZNF292 ZNF331 ZNF354B ZNF367 ZNF407 ZNF43 ZNF431 ZNF445 ZNF471 ZNF507 ZNF516 ZNF532 ZNF558 ZNF562 ZNF587 ZNF594 ZNF638 ZNF654 ZNF680 ZNF70 ZNF703 ZNF704 ZNF708 ZNF711 ZNF780B ZNF791 ZNF800 ZNF827 ZNF844 ZNF891 ZRANB2 ZSCAN30 ZWINT

Column: 41591_2024_3407_MOESM2_ESM.xlsx-Supplementary_Table_6-Unnamed_1
Genes (1037): A2M ABCA1 ABI3BP ABLIM1 ACAN ACIN1 ACP5 ACTA2 ACTB ACTN1 ACTN4 ADAM33 ADAMTS1 ADAMTS19 ADAMTS2 ADAMTS5 ADAMTS9 ADAP2 ADD3 ADGRA2 ADGRD1 ADGRF5 ADGRL3 ADH1B ADIRF ADRA2C AEBP1 AFF4 AGR2 AHCY AHI1 AKAP12 AKAP13 AKAP9 ALCAM ALDH1A1 ALDH1A2 ALDH1A3 AMD1 ANGPT2 ANGPTL1 ANKRD12 ANKRD29 ANKRD33B ANO4 ANTXR1 ANTXR2 ANXA1 ANXA2 AOC3 APBB1IP APCDD1 APOC1 APOD APOE AR ARC ARGLU1 ARHGAP10 ARHGAP20 ARHGAP21 ARHGAP28 ARID3A ARID4B ARID5B ARL5B ARSG ASH1L ASS1 ATF3 ATM ATP2B1 ATP2B4 ATP5MC2 ATP8A2 ATP8B1 ATRX ATXN1 AVPR1A BAG3 BAHCC1 BAZ1B BAZ2B BCAM BCAT1 BCL6 BDP1 BGN BHLHE40 BLTP1 BMPR2 BOD1L1 BPTF BTBD3 BTG1 BTG2 C11orf96 C1QTNF6 C1orf21 C2CD4A C3 CALCRL CALD1 CAMK2N1 CAPS CAV1 CAV2 CAVIN1 CAVIN3 CBLB CCDC170 CCDC71L CCDC80 CCN1 CCN2 CCND1 CCND2 CCNL1 CD24 CD44 CD74 CD83 CDC42EP3 CDH11 CDH13 CDH6 CDK2AP2 CDK6 CDKN1A CDKN1C CEBPB CEBPD CENPH CENPU CENPW CEP126 CEP290 CEP350 CERS6 CFD CFH CFLAR CGNL1 CHD6 CHD9 CHI3L2 CHST2 CHSY1 CILP CITED2 CKAP2 CKB CLCN5 CLDN10 CLDN3 CLDN4 CLEC2B CLMP CLSTN2 CLSTN3 CLU CNN1 CNNM2 CNTN1 CNTN4 COL12A1 COL14A1 COL15A1 COL16A1 COL18A1 COL1A1 COL1A2 COL27A1 COL3A1 COL4A1 COL4A2 COL4A5 COL5A1 COL5A2 COL6A1 COL6A3 COL7A1 COLEC11 COMP CORO2A COX6C COXFA4L2 CPE CRABP2 CREBBP CREBRF CRIP1 CRIP2 CRISP3 CRISPLD1 CRYAB CSPG4 CSRNP1 CSRP1 CSRP2 CTSH CTSK CTSL CTTNBP2 CXCL12 CXCL14 CXCL2 CXCL3 CXCL8 CYB5A DAAM1 DAXX DBP DCN DDIT3 DDIT4 DDR2 DDX17 DDX21 DDX5 DDX52 DEFB1 DES DHRS3 DIAPH2 DIO2 DKK3 DLC1 DLG5 DNAJA1 DNAJB1 DNAJC15 DPP4 DPP6 DPYSL3 DSEL DST DTL DUSP1 DUSP5 DUSP8 EBF1 ECE1 ECM1 EDN3 EDNRA EDNRB EEF1A1 EFEMP1 EFHD1 EFNA5 EFNB2 EGFLAM EGFR EGR1 EGR3 EIF2AK2 EIF4A3 ELN EMILIN2 EMILIN3 EMP1 EMP3 EMX2 ENAH ENC1 ENG ENPP1 ENPP3 EPAS1 EPS8 EPSTI1 ESF1 ETS1 ETS2 ETV1 EZR F2R F3 FABP5 FAM20A FAM43A FAM89A FAT1 FAT3 FBLN2 FBLN5 FBN1 FBXO32 FEM1C FERMT1 FERMT2 FGF10 FHL1 FILIP1 FJX1 FKBP5 FLNA FN1 FNBP4 FNDC1 FNDC3B FOS FOSB FOSL2 FOXO1 FOXP1 FRMD4B FRMD6 FRZB FTH1 FTL FXYD5 G0S2 GABRA2 GADD45A GADD45B GADD45G GALNT13 GAPDH GAS1 GAST GATA2 GBP1 GBP2 GCC2 GCNT1 GDF7 GEM GFPT2 GGT5 GJA1 GJA4 GLIPR1 GLUL GNG12 GNG4 GNLY GOLGA8A GOLGB1 GPATCH8 GPBAR1 GPC6 GPNMB GPRC5A GPX3 GREB1 GSG1L GSN GUCY1A2 H1-0 H1-10 H1-2 H1-4 H2AC20 H2AZ1 H3-3A H3-3B H4C3 HAND2 HECTD1 HEG1 HELZ HERPUD1 HES1 HES4 HES6 HEY2 HEYL HIC1 HIGD1B HLA-A HLA-B HLA-C HMGB2 HNRNPA2B1 HNRNPH1 HNRNPU HOPX HOXA11 HPSE2 HSD11B2 HSP90AA1 HSPA1A HSPA1B HSPA2 HSPA5 HSPA8 HSPB1 HSPB6 HSPH1 HTR2A HTR2B HTRA1 HTRA3 ICAM1 ID1 ID2 ID3 ID4 IDO1 IER2 IER3 IER5 IER5L IFI27 IFI6 IFIT3 IFITM3 IGF1 IGF1R IGFBP1 IGFBP2 IGFBP3 IGFBP4 IGFBP5 IGFBP6 IGFBP7 IL15 IL1B IL1R1 IL33 IL6ST INAFM1 ING1 INPP4B INSR IRF1 IRF2BPL IRS1 IRS2 IRX3 ISG15 ITGA1 ITGA6 ITGA7 ITGA9 ITGAV ITGB8 ITPR2 IVNS1ABP JAG1 JAZF1 JMJD1C JUN JUNB JUND KAT6B KCNAB3 KCNK3 KCNK6 KCTD12 KDM5A KDM6B KIAA0040 KIAA1210 KIAA1217 KIF26B KLF10 KLF2 KLF4 KLF9 KLHL24 KMT2A KMT2C KNOP1 KRT18 KRT19 LAMA2 LAMA4 LAMA5 LAMB1 LAMC1 LAMC3 LCP1 LDHA LEFTY2 LGALS1 LGALS9 LHFPL6 LIMA1 LIMCH1 LITAF LMCD1 LMNA LMO4 LONRF2 LOX LOXL2 LPL LPP LRIG3 LRP1 LRPAP1 LRRC32 LRRC75A LRRC8A LSAMP LSP1 LTBP1 LTBP2 LTBP4 LUC7L3 LUM LYN LZTS1 MACF1 MAF MAFF MAGI3 MAML2 MAN1A1 MANF MAOA MAOB MAP1A MAP1B MAP1LC3B MAP3K5 MAP3K7CL MBNL2 MCAM MCC MCL1 MDK MDM4 MED13L MEDAG MEF2C MEIS1 MEST MFAP4 MGP MIB1 MIDEAS MIDN MIF MITF MLXIP MME MMP11 MMP2 MOB3B MOXD1 MRC2 MRGPRF MRPS6 MSI2 MT-ATP6 MT-ATP8 MT-CO1 MT-CO2 MT-CO3 MT-ND1 MT-ND2 MT-ND3 MT-ND4 MT-ND4L MT-ND5 MT1E MT1F MT1G MT1H MT1M MT1X MT2A MTHFD2 MTUS1 MUC16 MYADM MYC MYH10 MYH11 MYH9 MYL6 MYL9 MYLK MYLK3 MYO10 MYO18A MYO1B MYO1E MYOCD MYOF N4BP2 NAMPT NAP1L1 NBL1 NCOA7 NDP NDRG1 NES NEXN NFIA NFIB NFIL3 NFKBIA NFKBID NFKBIZ NHS NID1 NID2 NINJ1 NIPBL NISCH NKTR NNMT NOTCH3 NOVA1 NPR1 NPW NPY1R NR1D2 NR2F1 NR4A1 NR4A2 NRARP NRG2 NRP1 NSD3 NT5E NTRK3 OGA OLFML2B OR51E1 OSR2 OTUD1 P2RY1 P4HA2 PABPC4 PAEP PAGE4 PALLD PALMD PAM PAMR1 PAPLN PAPPA PAPSS2 PARM1 PARP14 PAWR PAX8 PCDH18 PCF11 PCM1 PCNX1 PCYOX1 PDE1A PDE3A PDGFA PDGFB PDGFRA PDGFRB PDLIM1 PDPN PDS5B PDZD2 PDZRN3 PELI1 PEMT PGM2L1 PGR PGRMC1 PHKG1 PHLDA1 PHLDB2 PIK3R1 PIM1 PIM3 PKDCC PLA2G2A PLA2G7 PLAAT4 PLAC9 PLAGL1 PLAT PLAU PLCE1 PLCL1 PLCXD3 PLEKHA4 PLEKHA5 PLEKHH2 PLIN2 PLK3 PLPP1 PLXDC1 PLXDC2 PLXNC1 PLXND1 PMEPA1 PNISR POLR1F POLR2L PPFIA2 PPM1K PPM1L PPP1R12A PPP1R14A PPP1R15A PPP1R15B PPP1R3B PRDM1 PRICKLE1 PRICKLE2 PRKCA PRKG1 PROK1 PRP4K PRPS2 PRR16 PRRC2B PRSS12 PRXL2A PSD3 PSIP1 PSME1 PSME2 PTCH1 PTEN PTGDS PTGR3 PTN PTP4A3 PTPN13 PTPRE PWWP3B PXDN RALGPS2 RAMP2 RARRES1 RARRES2 RASD1 RASGRP2 RBM43 RBM6 RBMX RBP1 RBP7 RDH10 REL RERE REV3L RGCC RGS16 RGS2 RHOB RHOU RND3 RNF150 RNF213 ROCK1 ROCK2 RORA RORB RPL10 RPL10A RPL11 RPL12 RPL13A RPL14 RPL18A RPL19 RPL21 RPL22L1 RPL23A RPL26 RPL29 RPL32 RPL34 RPL35A RPL36A RPL37 RPL37A RPL39 RPL41 RPL6 RPL7A RPL8 RPLP1 RPRM RPS10 RPS12 RPS13 RPS15A RPS17 RPS18 RPS19 RPS2 RPS23 RPS24 RPS25 RPS26 RPS27 RPS28 RPS29 RPS3A RPS4X RPS5 RPS7 RPS8 RPS9 RSPO3 RUNX1T1 RYBP S100A1 S100A11 S100A16 S100A4 S100A6 S1PR3 SAFB2 SAMD11 SASH1 SAT1 SCAF11 SCAPER SCARA5 SCGB1D2 SCGB1D4 SCGB2A1 SDC2 SDC3 SDF2L1 SDK1 SDK2 SELENOP SEMA3C SEMA5A SEMA5B SENP7 SEPTIN4 SERPINE1 SERPINF1 SERPING1 SERPINH1 SERPINI1 SERTAD1 SESN3 SETD2 SETX SFRP1 SFRP4 SH3BGRL3 SH3PXD2A SHISA6 SIPA1L1 SIPA1L2 SLC16A1 SLC1A1 SLC25A37 SLC2A1 SLC2A3 SLC38A2 SLC39A6 SLC40A1 SLC6A8 SLC7A2 SLC7A8 SLC8A1 SLCO3A1 SLF2 SLIT3 SLPI SLX9 SMARCA2 SMOC2 SNAI2 SNX10 SOCS3 SOD2 SOD3 SORBS1 SORT1 SOS1 SOX4 SOX5 SPARC SPARCL1 SPEN SPHK1 SPIN1 SPOCK1 SPON1 SPON2 SPP1 SPRY1 SPRY4 SPSB1 SPTBN1 SPTLC3 SQSTM1 SRGAP1 SRGN SRPX SRSF6 ST3GAL1 ST3GAL5 STMN1 SULF2 SYNE1 SYNE2 SYNPO2 SYT1 SYTL2 SYTL4 TAGLN TANC2 TAOK1 TBC1D4 TBX3 TCEAL4 TCEAL5 TCEAL7 TCF4 TCF7L2 TCIM TEAD1 TES TESC TET1 TET2 TFAP2C TGFB2 TGFBI TGM2 TH THBS1 THOC2 THSD7A THY1 TIFA TIMP1 TIMP3 TINAGL1 TIPARP TJP1 TLE1 TLE4 TM4SF1 TMEM132C TMEM158 TMEM196 TMEM259 TMEM37 TMEM45A TMSB10 TMSB4X TMT1A TNFAIP2 TNFAIP3 TNFRSF12A TNFRSF21 TNRC6B TNXB TOP2B TPBG TPM1 TPM2 TPPP3 TPT1 TRIB1 TRIB2 TRIM56 TRIP11 TSC22D1 TSC22D2 TSC22D3 TSHZ1 TSHZ2 TSHZ3 TSKU TSPAN12 TUBA1A TUBA1B TUBA1C TUBB2A TUBB4B TULP4 TUT4 TWIST1 TXN TXNIP UBA52 UBC UBE2S UGCG UGDH ULK1 ULK4 UTRN UVSSA VASN VCAN VCL VEGFA VIM VMP1 VPS13B VPS13C VWA1 VWC2 WFDC1 WFDC2 WNT4 WNT5A WNT6 WSB1 WT1 WTAP XAF1 XBP1 ZBTB16 ZBTB20 ZBTB38 ZC3H13 ZC3HAV1 ZCCHC12 ZCCHC24 ZDHHC14 ZEB1 ZFAND5 ZFP36 ZFP36L1 ZFP36L2 ZFYVE16 ZHX3 ZKSCAN1 ZNF254 ZNF292 ZNF367 ZNF43 ZNF516 ZNF532 ZNF703 ZNF704
